Paper: PMC10646148 (part 1 of 2)
Gene lists read by software from the paper's tables and supplementary files (Rummagene). Names were converted to human gene symbols, whatever the organism studied; row order is not kept.

Column: 41419_2023_6196_MOESM1_ESM.xlsx-Significantly_upreg_genes-geneID
Caption: that both samples clustered homogeneously and produced read counts for many genes (Supplementary Fig. **1**)  Data Set 1
Genes (1722): A1BG, AAMDC, ABCA12, ABHD14B, ABHD15, ABHD4, ACAA2, ACADL, ACKR2, ACKR3, ACOT11, ACOT9, ACOX2, ACP6, ACSF2, ACSM3, ACSS3, ACTA1, ACTA2, ACTC1, ACTG2, ACTN1, ACTN4, ADA, ADAM19, ADAM9, ADAMTS12, ADAMTS15, ADAMTS16, ADAMTS19, ADAMTS20, ADAMTS3, ADAMTS6, ADAMTS7, ADAMTS8, ADAMTS9, ADAMTSL2, ADAMTSL4, ADCYAP1, ADGRA2, ADGRG6, ADI1, ADRA1A, ADRA2A, AEBP1, AEN, AFAP1L1, AGT, AGTRAP, AHNAK, AIF1L, AJUBA, AK5, ALDH1A3, ALKAL1, ALOX5AP, ALPK2, ALPK3, ALX1, AMOT, ANG, ANGPT1, ANGPTL1, ANGPTL2, ANKRD1, ANKRD29, ANKRD33B, ANKRD6, ANO4, ANO6, ANOS1, ANTXR1, ANTXR2, ANXA1, ANXA11, ANXA2, ANXA3, ANXA4, ANXA5, AOPEP, AP1S3, APELA, APLP2, APOBEC3C, APOBEC3F, APOE, APOL2, AQP1, AQP10, AR, ARAP1, ARHGAP10, ARHGAP24, ARHGAP42, ARHGAP6, ARHGDIB, ARHGEF10, ARHGEF16, ARHGEF17, ARHGEF26, ARID5A, ARID5B, ARPC1B, ARSI, ARSJ, ARSL, ART5, ASAP3, ASB2, ASCC3, ASF1B, ASIC2, ASS1, ATAD2, ATF3, ATL3, ATOH8, ATP10A, ATP10D, ATP1A2, ATP6V0E1, ATP7B, AXL, B2M, B3GALT5, B3GLCT, B3GNT2, B3GNT8, B4GALT1, BACE2, BAG3, BAK1, BAMBI, BARD1, BATF3, BAX, BBC3, BCAM, BCAT1, BCHE, BCL2A1, BCL2L12, BCL6, BDH2, BDKRB2, BIRC5, BLVRB, BMF, BMP1, BMP2, BMP3, BMP4, BMP5, BMP6, BMP7, BMPER, BOC, BST1, BST2, BTBD19, BTG2, BTG3, BTN2A2, BUB1, C1QTNF5, C1QTNF6, C1S, C1orf198, C1orf54, C22orf15, C3orf52, C5orf46, C8orf88, CA14, CABLES1, CACHD1, CADM1, CALB1, CALB2, CALCR, CALCRL, CALD1, CALHM2, CALR, CALU, CAMK2D, CAPN6, CARD11, CARTPT, CASKIN2, CASP10, CASP6, CASP8, CAVIN1, CBLN2, CBLN3, CCBE1, CCDC102A, CCDC141, CCDC152, CCDC183, CCDC3, CCDC69, CCDC8, CCDC80, CCDC81, CCDC9, CCDC9B, CCKBR, CCN1, CCN2, CCN4, CCNB2, CCND2, CCNE2, CCNG1, CD164, CD226, CD248, CD58, CD68, CD74, CD99, CDC42BPG, CDC42EP1, CDC42EP5, CDC45, CDCA2, CDCA8, CDH11, CDH22, CDH3, CDK14, CDK2, CDK2AP2, CDK6, CDKN1A, CDKN2A, CDKN2B, CEACAM1, CEBPD, CELSR1, CEMIP2, CENPM, CEP112, CER1, CERCAM, CFAP251, CFC1, CFI, CGA, CGNL1, CHD5, CHEK2, CHMP4C, CHPF, CHPF2, CHRDL1, CHRNA6, CHRNB4, CHST14, CHST3, CHST7, CHSY3, CIB1, CILP2, CIMAP3, CISH, CKAP4, CKS2, CLCA2, CLCF1, CLEC11A, CLU, CMBL, CMKLR2, CMPK2, CMTM3, CMTM6, CNKSR3, CNN1, CNN2, CNTN5, CNTN6, COBL, COL11A1, COL12A1, COL14A1, COL15A1, COL16A1, COL18A1, COL1A1, COL1A2, COL21A1, COL22A1, COL24A1, COL25A1, COL27A1, COL2A1, COL3A1, COL4A1, COL4A2, COL4A5, COL4A6, COL5A1, COL5A2, COL6A6, COL9A1, COL9A2, COLGALT2, COPZ2, CPAMD8, CPD, CPNE8, CPNE9, CPQ, CPS1, CPVL, CPXM1, CPXM2, CPZ, CRB2, CREB3L1, CREB3L2, CREG1, CRHBP, CRISPLD1, CRISPLD2, CROT, CRTAP, CRYAB, CSF1, CSPG4, CSRNP1, CSRP1, CSRP2, CST3, CST5, CTBS, CTDSP1, CTDSP2, CTF1, CTHRC1, CTSA, CTSC, CTSH, CTSO, CTSV, CUBN, CUX1, CXCL12, CYB5R2, CYBRD1, CYP2S1, CYSLTR2, CYYR1, DAAM2, DAB1, DAB2, DACT1, DACT2, DAP, DAPP1, DCN, DDB2, DDOST, DDR1, DDR2, DECR1, DEF6, DENND2B, DENND2C, DGKA, DHRS2, DHRS3, DHRS4, DHRS9, DIAPH3, DIO3, DIPK2A, DKK1, DKK2, DKKL1, DLC1, DLGAP5, DLK1, DLX2, DMD, DMKN, DNAH8, DNAI3, DNAJC1, DNASE1L1, DNASE2, DOCK1, DPP4, DPY19L1, DRAM1, DRGX, DSC3, DSE, DSEL, DSG2, DSP, DTX3L, DUSP14, DUSP23, DYRK4, DZIP1L, E2F2, E2F7, ECM1, EDA2R, EDN3, EDNRA, EEF1AKMT3, EEF1AKMT4, EEF1D, EEPD1, EFCAB14, EFEMP1, EFEMP2, EFHD1, EFNA1, EFNA4, EFNB1, EFS, EGF, EGFL7, EGFLAM, EGLN3, ELF1, ELF4, ELK3, ELN, EMCN, EMILIN1, EMILIN2, EML3, EMP2, EMP3, ENAM, ENC1, ENO3, ENPP1, ENPP2, ENTPD1, ENTPD3, EPHA2, EPHA5, EPHB4, EPHX2, EPPK1, EPS8L2, EPSTI1, ERBB2, ERBB3, ERICH5, ESAM, ESPL1, ESYT3, ETS1, ETV1, EVA1B, EXPH5, EXT1, EYA2, EZR, F11R, F2R, F2RL1, FAM110D, FAM111A, FAM114A1, FAM117A, FAM181B, FAM20A, FAM43A, FAM50B, FAM89A, FANK1, FAS, FAT1, FAT4, FAXDC2, FBLN1, FBLN2, FBLN5, FBN1, FBN2, FBXL7, FBXO17, FBXO32, FCGRT, FCRLA, FDXR, FERMT1, FGFR2, FGFR3, FGFRL1, FGGY, FHIT, FHL3, FHOD1, FIBIN, FILIP1, FILIP1L, FKBP10, FKBP14, FKBP7, FKBP9, FLI1, FLNA, FLNB, FLNC, FLRT2, FLRT3, FLT4, FMNL3, FN1, FNDC1, FNDC3B, FOSB, FOSL2, FOXC1, FOXC2, FOXD1, FOXF1, FOXO1, FOXO6, FOXP1, FOXP2, FOXP4, FOXS1, FPGT, FRAS1, FREM2, FRMD7, FRRS1, FRZB, FST, FSTL1, FSTL3, FUCA2, FUOM, FURIN, FYCO1, FZD1, FZD10, FZD2, FZD4, FZD5, FZD6, FZD7, FZD8, GABRE, GABRQ, GAD1, GADD45A, GADD45B, GADD45G, GALM, GALNT10, GALNT2, GALNT4, GALNT7, GAMT, GAS1, GAS2, GAS2L1, GAS7, GASK1B, GATA3, GATA4, GATA6, GBA1, GBGT1, GBP1, GBP2, GBP3, GBP4, GCHFR, GCNT1, GDF15, GDF6, GDF7, GDNF, GEM, GFPT2, GFRA3, GGT1, GGT5, GHR, GINS4, GJA1, GLB1, GLI2, GLI3, GLIPR1, GLIPR2, GLIS3, GLMP, GLP1R, GMPR, GNAI2, GNG12, GNG5, GOLIM4, GPA33, GPC3, GPC4, GPC6, GPNMB, GPR157, GPR183, GPR20, GPR26, GPR37, GPR83, GPRC5C, GPSM3, GPX3, GPX7, GPX8, GRAMD2B, GRHL3, GRIN2B, GRM7, GRN, GSDMD, GSN, GSTA1, GSTM2, GSTM4, GSTP1, GTSE1, GUCA1A, GUCY1A1, GULP1, GXYLT1, GXYLT2, H1-2, H2AC6, H2AJ, H2AX, H2BC12, H2BC15, H2BC8, H4C12, H4C8, HAAO, HACD1, HAND2, HAPLN3, HAS2, HAUS4, HBEGF, HCRT, HDLBP, HEBP1, HEG1, HEPH, HES1, HES4, HEXA, HEXB, HEYL, HHAT, HHIP, HIF3A, HIGD1A, HJURP, HK2, HLA-A, HLA-B, HLA-C, HLA-DPA1, HLA-DRB1, HLA-E, HLX, HMCN1, HMG20B, HMGA2, HNMT, HOPX, HOXA10, HOXA11, HOXA13, HOXA3, HOXA4, HOXA5, HOXA7, HOXA9, HOXB3, HOXB4, HOXB6, HOXB7, HOXB9, HOXC10, HOXC4, HOXC6, HOXC8, HOXC9, HOXD10, HOXD3, HPS1, HPSE, HRC, HS3ST1, HSBP1L1, HSD17B11, HSD17B14, HSP90B1, HSPA2, HSPA5, HSPB1, HSPB6, HSPB7, HSPB8, HSPG2, HTR1B, HTRA1, HTRA3, HUNK, HYKK, ICAM3, ICOSLG, ID1, ID2, ID3, IER3, IER5, IFI16, IFI6, IFITM1, IFITM2, IFITM3, IGF1, IGF2, IGFBP2, IGFBP3, IGFBP7, IGSF10, IKBIP, IKBKE, IL11, IL13RA1, IL17RA, IL17RC, IL17RE, IL18R1, IL1RAP, IL27RA, IL33, IL6ST, IMMP2L, INAVA, INF2, INHBA, INKA1, INPP5D, INPPL1, INSYN2B, IQGAP1, IQGAP3, IRAG1, IRF1, IRF9, ISG15, ISLR, ITGA1, ITGA11, ITGA2, ITGA4, ITGA5, ITGAV, ITGB1, ITGB1BP2, ITGB3, ITGB5, ITIH3, ITIH5, ITM2A, ITM2C, ITPKB, ITPR1, ITPRID2, ITPRIP, ITPRIPL2, JAG1, JAK3, JDP2, JPH2, JUNB, KANK1, KANK2, KANK4, KCNA1, KCNA5, KCNE1, KCNE4, KCNG1, KCNJ8, KCNK1, KCNK12, KCNMB1, KCNN2, KCNS3, KCTD12, KDELR3, KDR, KHNYN, KIAA1210, KIAA1671, KIF13A, KIF17, KIF18A, KIF18B, KIF1C, KIF20A, KIF23, KIF26B, KIF2C, KIF4A, KIFC1, KIRREL1, KLF5, KLF9, KLHL21, KLHL30, KLHL31, KLHL6, KRT18, KRT4, KRT8, LAMA1, LAMA2, LAMB1, LAMB2, LAMC1, LAMC2, LAMP1, LAMP5, LAPTM4B, LATS2, LAYN, LCAT, LDB3, LDHA, LDLRAP1, LEF1, LEFTY2, LGALS3BP, LGI2, LGMN, LGR4, LHX1, LIMA1, LIMCH1, LIMS2, LIMS4, LITAF, LLGL2, LMCD1, LMOD1, LNX1, LOC102723475, LOC728392, LOXL1, LOXL4, LPAR4, LPAR6, LPCAT2, LPIN2, LPL, LPP, LRATD2, LRIG3, LRP10, LRP4, LRP5, LRPAP1, LRRC32, LRRK1, LRRN4, LSR, LTBP1, LTBP3, LTBP4, LUM, LYN, LYPD1, LYPD6, LYPD6B, MAFA, MAFK, MAGEH1, MAGT1, MAMDC2, MAML2, MAN1C1, MAN2B1, MANBA, MAP3K20, MAP7D3, MAPKAPK3, MARCHF3, MARVELD1, MASP1, MAST4, MATN1, MATN2, MATN3, MBNL2, MBNL3, MBOAT1, MCAM, MCM10, MCTP1, MDFI, MDFIC, MDM2, MEGF10, MEI1, MERTK, MEST, METRNL, METTL24, MFAP2, MFAP4, MFAP5, MFGE8, MGARP, MGMT, MGP, MGST2, MICA, MICB, MITF, MKI67, MME, MMP10, MMP11, MMP14, MMP19, MMP2, MMP23B, MOB3C, MORC4, MOSPD1, MOV10, MOV10L1, MOXD1, MPST, MR1, MRAP2, MRC2, MSN, MSRB3, MSX1, MSX2, MTMR11, MTTP, MUC19, MXRA5, MXRA8, MYBL2, MYCN, MYDGF, MYH10, MYH11, MYH7, MYH9, MYL12A, MYL4, MYL7, MYL9, MYLK, MYO10, MYO18B, MYO1C, MYO1D, MYO1E, MYO5B, MYO5C, MYOCD, MYOG, MYOM1, MYOZ1, MYOZ2, MYRF, NACC2, NBPF10, NBPF14, NBPF19, NDC80, NDE1, NDNF, NDST3, NDUFAF8, NECAP2, NECTIN2, NEDD9, NEFH, NEK2, NEK5, NEK6, NEURL1B, NEXN, NFATC1, NFATC2, NFATC4, NFE2L3, NFKB2, NFKBIZ, NGF, NHERF1, NHLRC4, NIBAN1, NID1, NID2, NINJ1, NIPAL4, NKD1, NLRP1, NME4, NMNAT3, NNMT, NOD1, NOG, NOTCH1, NOTCH2, NOTCH2NLA, NOTCH2NLC, NOTCH2NLR, NOTCH3, NOX4, NPC2, NPFFR2, NPNT, NPPB, NPR3, NPTX2, NR2F1, NR2F2, NRARP, NRP2, NT5C1A, NTF4, NTN1, NUAK1, NUCB1, NUDT17, NUSAP1, NXN, NXPH2, OAF, OCA2, OLFML1, OLFML2A, OLFML3, OPN3, OR51E1, OR51E2, ORAI3, OSBPL10, OSGIN2, OSR1, OST4, OSTC, OTUD7B, OTX2, P2RY1, P3H1, P3H2, P3H3, P3H4, P4HA1, P4HA2, P4HB, PABPC1L2A, PABPC4L, PACSIN3, PADI1, PALLD, PALM2AKAP2, PALMD, PAMR1, PARD3B, PARM1, PARP9, PARVA, PAWR, PAX5, PAX6, PAX7, PBXIP1, PCDH18, PCDHA10, PCDHA11, PCDHA3, PCDHGA10, PCGF5, PCNA, PCOLCE2, PCP4, PCSK1, PCSK6, PCSK9, PDE3A, PDE4D, PDE7B, PDGFB, PDGFC, PDGFRA, PDGFRB, PDGFRL, PDIA3, PDIA4, PDIA5, PDIA6, PDK2, PDLIM1, PDLIM2, PDLIM3, PDLIM5, PDLIM7, PDPN, PDZRN3, PELO, PENK, PERP, PEX2, PFKP, PGF, PGGHG, PGM5, PGRMC2, PHACTR2, PHKA1, PHLDA3, PHLDB2, PHLDB3, PHYHD1, PID1, PIDD1, PIEZO1, PIK3AP1, PIK3IP1, PIMREG, PIP5K1B, PITX1, PITX2, PKIG, PKN3, PKP2, PLA2G7, PLA2R1, PLAG1, PLAGL1, PLAT, PLB1, PLBD1, PLCB2, PLCB3, PLCD3, PLD1, PLEKHA7, PLEKHG4B, PLIN2, PLIN3, PLK1, PLN, PLOD1, PLOD2, PLP1, PLPP4, PLS1, PLS3, PLTP, PLXDC1, PLXDC2, PLXNB2, PLXND1, PMEL, PMEPA1, PMP22, POGLUT2, POGLUT3, POLD4, POLH, POLR2L, PON2, POPDC1, POPDC3, POSTN, PPARGC1A, PPFIBP2, PPIB, PPIC, PPM1D, PPP1R12C, PPP1R13L, PPP1R14C, PPP1R17, PPP1R3B, PPP1R3C, PRAG1, PRCP, PRDX4, PRDX6, PREX1, PRICKLE1, PRICKLE3, PRKD1, PRKD2, PRKD3, PRKG1, PRMT2IP, PROCR, PROM1, PROSER2, PRPH, PRR16, PRRG4, PRSS12, PRSS23, PRSS35, PRX, PSORS1C1, PSTPIP2, PTBP1, PTCHD4, PTGER3, PTGER4, PTGFRN, PTGIS, PTK7, PTN, PTPN14, PTPRU, PTTG1, PWWP3B, PXDC1, PYGL, PYGM, PYROXD2, QPCT, RAB11FIP1, RAB11FIP5, RAB13, RAB29, RAB31, RAB32, RAB34, RAB43, RAD51, RAI14, RAMP1, RAMP2, RAPGEF3, RARG, RASGRF2, RASGRP3, RASL10B, RASL11A, RASL11B, RASSF4, RASSF9, RBM24, RBM43, RBMS2, RBPMS, RBPMS2, RCN1, RCSD1, RDH10, REEP4, RELN, RENBP, RERG, REST, REXO2, RFTN1, RFTN2, RGS1, RGS14, RGS5, RGS7BP, RGS9, RHBDF1, RHOBTB1, RHOC, RHOD, RHOG, RHOJ, RIC1, RILPL2, RIN3, RIPK2, RNASE1, RNASE4, RNASET2, RNF122, RNF128, RNF144B, RNF213, RNF43, ROBO3, ROR1, ROR2, RPP25, RPS19, RPS27L, RRAS, RRBP1, RREB1, RRM2, RSPO3, RSPO4, RTKN, RTL1, RUNX2, S100A11, S100A13, S1PR1, S1PR3, S1PR5, SALL3, SATB2, SBSPON, SCAMP2, SCARA3, SCARF2, SCRG1, SCUBE1, SDC1, SDC2, SDC4, SDF2L1, SDF4, SEC23A, SEC24D, SELENBP1, SELENOM, SELENOP, SELPLG, SEMA3B, SEMA3F, SEMA5B, SERF2, SERINC5, SERPINA5, SERPINB6, SERPINB7, SERPINE2, SERPINF1, SERPING1, SERPINH1, SERTAD1, SERTAD3, SERTM1, SESN2, SFRP1, SGCD, SGCG, SGK1, SGMS2, SH2D4A, SH3BGR, SH3D19, SH3RF2, SH3TC1, SHC1, SHCBP1, SHISA4, SHROOM3, SHROOM4, SIAE, SIK1, SIPA1L1, SIX5, SKA1, SLC12A4, SLC12A7, SLC15A2, SLC1A3, SLC22A3, SLC24A1, SLC25A21, SLC25A30, SLC25A45, SLC26A7, SLC2A1, SLC2A10, SLC2A12, SLC30A2, SLC35D1, SLC38A10, SLC38A4, SLC39A8, SLC40A1, SLC44A3, SLC4A2, SLC4A4, SLC67A1, SLC7A2, SLC7A4, SLC7A7, SLC8B1, SLC9A9, SLCO2A1, SLFN12, SLIT3, SLITRK3, SMAD3, SMAD6, SMAD9, SMCO3, SMIM10, SMIM3, SMIM45, SMO, SMOC2, SMTNL2, SNAP23, SNCAIP, SNX33, SNX7, SOCS1, SOCS3, SOD3, SORBS3, SOX9, SPACA6, SPARC, SPART, SPATA18, SPATS2L, SPC24, SPDL1, SPMIP5, SPON1, SPP1, SPR, SPRY1, SPSB1, SPSB2, SPTLC3, SRPX, SSC4D, SSC5D, SSPN, SST, SSTR2, ST6GAL2, ST6GALNAC3, ST6GALNAC5, STAC, STARD5, STAT6, STBD1, STING1, STK17B, STK26, STK3, STK38L, STOM, STON1, STON1-GTF2A1L, STX11, STXBP6, SUCLG2, SUCNR1, SUGCT, SULF1, SULT1A1, SULT1B1, SULT1C2, SULT1C4, SULT1E1, SUMF1, SUSD2, SUSD5, SVEP1, SWI5, SYDE1, SYK, SYNC, SYNDIG1, SYNGR2, SYNPO, SYNPO2, SYNPO2L, SYPL1, SYTL1, SYTL5, TAC1, TAC3, TAF9B, TAGLN, TAGLN2, TANC1, TAP1, TAX1BP3, TBC1D8B, TBX18, TBX2, TBX3, TBX4, TCAF2, TCEA3, TCF21, TCF24, TCF3, TCF4, TCF7L1, TCF7L2, TCIM, TEAD1, TEAD2, TEAD3, TEK, TENT5B, TENT5C, TESC, TFEB, TFEC, TFPI2, TG, TGFB1, TGFB1I1, TGFB2, TGFB3, TGFBI, TGIF1, TGIF2, TGIF2-RAB5IF, TGM2, THSD4, TIGAR, TIMP1, TIMP3, TINAGL1, TIPE3, TJP2, TK1, TLCD2, TLE2, TLL2, TLN1, TLR4, TMBIM1, TMC6, TMCC3, TMED1, TMED3, TMEM100, TMEM102, TMEM106A, TMEM109, TMEM117, TMEM119, TMEM123, TMEM132D, TMEM141, TMEM144, TMEM151A, TMEM178A, TMEM200B, TMEM204, TMEM217, TMEM243, TMEM26, TMEM263, TMEM35B, TMEM45A, TMEM47, TMEM63A, TMEM64, TMEM72, TMEM87B, TMEM88, TMEM98, TMTC2, TNC, TNFAIP3, TNFAIP8, TNFRSF10B, TNFRSF10C, TNFRSF12A, TNFRSF19, TNFSF4, TNMD, TNNC1, TNNI1, TNNT2, TNS1, TNS2, TNS3, TOM1L1, TOP2A, TOR4A, TOX, TP53I13, TP53I3, TP53INP1, TPBG, TPCN1, TPD52L1, TPM1, TPM2, TPP1, TPT1, TRABD2B, TRADD, TRAF3IP2, TRAM1, TRANK1, TRIL, TRIM22, TRIM38, TRIM4, TRIM5, TRIM56, TRIM6, TRIP10, TRIP6, TROAP, TRPA1, TRPC4, TSKU, TSPAN11, TSPAN12, TSPAN15, TSPAN18, TSPAN2, TSPAN6, TST, TTC23, TTN, TUBB6, TUSC1, TWIST1, TXNDC5, TYMS, TYRP1, UACA, UBA7, UBE2C, UBTD1, UGT3A2, UNC45B, UNC5B, UNC5C, UNC93B1, UNCX, USP18, USP2, USP28, USP51, USP53, UST, UTRN, VAMP8, VASN, VCAN, VCL, VEGFB, VIM, VLDLR, VSIG10, VSIG4, VSNL1, VSTM2L, VTN, WDPCP, WFDC1, WFS1, WHRN, WIPI1, WLS, WNK4, WNT2B, WTIP, WWTR1, XKR5, XKR8, XRCC4, XYLT2, YAP1, YBX3, YPEL2, ZAP70, ZBTB18, ZBTB42, ZBTB7B, ZC3H12A, ZCCHC24, ZDHHC12, ZFHX3, ZFHX4, ZFP36, ZFP36L1, ZFP36L2, ZFPM2, ZHX2, ZMAT3, ZNF185, ZNF385A, ZNF385D, ZNF469, ZNF561, ZNF582, ZNF585A, ZNF677, ZNF717, ZNF816, ZNF875, ZNF888, ZSCAN1, ZSCAN31

Column: 41419_2023_6196_MOESM1_ESM.xlsx-Significantly_upreg_genes-geneName
Caption: that both samples clustered homogeneously and produced read counts for many genes (Supplementary Fig. **1**)  Data Set 1
Genes (1724): A1BG, AAMDC, ABCA12, ABHD14B, ABHD15, ABHD4, ACAA2, ACADL, ACKR2, ACKR3, ACOT11, ACOT9, ACOX2, ACP6, ACSF2, ACSM3, ACSS3, ACTA1, ACTA2, ACTC1, ACTG2, ACTN1, ACTN4, ADA, ADAM19, ADAM9, ADAMTS12, ADAMTS15, ADAMTS16, ADAMTS19, ADAMTS20, ADAMTS3, ADAMTS6, ADAMTS7, ADAMTS8, ADAMTS9, ADAMTSL2, ADAMTSL4, ADCYAP1, ADGRA2, ADGRG6, ADI1, ADRA1A, ADRA2A, AEBP1, AEN, AFAP1L1, AGT, AGTRAP, AHNAK, AIF1L, AJUBA, AK5, ALDH1A3, ALKAL1, ALOX5AP, ALPK2, ALPK3, ALX1, AMOT, ANG, ANGPT1, ANGPTL1, ANGPTL2, ANKRD1, ANKRD29, ANKRD33B, ANKRD6, ANO4, ANO6, ANOS1, ANTXR1, ANTXR2, ANXA1, ANXA11, ANXA2, ANXA3, ANXA4, ANXA5, AOPEP, AP1S3, APELA, APLP2, APOBEC3C, APOBEC3F, APOE, APOL2, AQP1, AQP10, AR, ARAP1, ARHGAP10, ARHGAP24, ARHGAP42, ARHGAP6, ARHGDIB, ARHGEF10, ARHGEF16, ARHGEF17, ARHGEF26, ARID5A, ARID5B, ARPC1B, ARSI, ARSJ, ARSL, ART5, ASAP3, ASB2, ASCC3, ASF1B, ASIC2, ASS1, ATAD2, ATF3, ATL3, ATOH8, ATP10A, ATP10D, ATP1A2, ATP6V0E1, ATP7B, AXL, B2M, B3GALT5, B3GLCT, B3GNT2, B3GNT8, B4GALT1, BACE2, BAG3, BAK1, BAMBI, BARD1, BATF3, BAX, BBC3, BCAM, BCAT1, BCHE, BCL2A1, BCL2L12, BCL6, BDH2, BDKRB2, BIRC5, BLVRB, BMF, BMP1, BMP2, BMP3, BMP4, BMP5, BMP6, BMP7, BMPER, BOC, BORCS8-MEF2B, BST1, BST2, BTBD19, BTG2, BTG3, BTN2A2, BUB1, C1QTNF5, C1QTNF6, C1S, C1orf198, C1orf54, C22orf15, C3orf52, C5orf46, C8orf88, CA14, CABLES1, CACHD1, CADM1, CALB1, CALB2, CALCR, CALCRL, CALD1, CALHM2, CALR, CALU, CAMK2D, CAPN6, CARD11, CARTPT, CASKIN2, CASP10, CASP6, CASP8, CAVIN1, CBLN2, CBLN3, CCBE1, CCDC102A, CCDC141, CCDC152, CCDC183, CCDC3, CCDC69, CCDC8, CCDC80, CCDC81, CCDC9, CCDC9B, CCKBR, CCN1, CCN2, CCN4, CCNB2, CCND2, CCNE2, CCNG1, CD164, CD226, CD248, CD58, CD68, CD74, CD99, CDC42BPG, CDC42EP1, CDC42EP5, CDC45, CDCA2, CDCA8, CDH11, CDH22, CDH3, CDK14, CDK2, CDK2AP2, CDK6, CDKN1A, CDKN2A, CDKN2B, CEACAM1, CEBPD, CELSR1, CEMIP2, CENPM, CEP112, CER1, CERCAM, CFAP251, CFC1, CFI, CGA, CGNL1, CHD5, CHEK2, CHMP4C, CHPF, CHPF2, CHRDL1, CHRNA6, CHRNB4, CHST14, CHST3, CHST7, CHSY3, CIB1, CILP2, CIMAP3, CISH, CKAP4, CKS2, CLCA2, CLCF1, CLEC11A, CLU, CMBL, CMKLR2, CMPK2, CMTM3, CMTM6, CNKSR3, CNN1, CNN2, CNTN5, CNTN6, COBL, COL11A1, COL12A1, COL14A1, COL15A1, COL16A1, COL18A1, COL1A1, COL1A2, COL21A1, COL22A1, COL24A1, COL25A1, COL27A1, COL2A1, COL3A1, COL4A1, COL4A2, COL4A5, COL4A6, COL5A1, COL5A2, COL6A6, COL9A1, COL9A2, COLGALT2, COPZ2, CPAMD8, CPD, CPNE8, CPNE9, CPQ, CPS1, CPVL, CPXM1, CPXM2, CPZ, CRB2, CREB3L1, CREB3L2, CREG1, CRHBP, CRISPLD1, CRISPLD2, CROT, CRTAP, CRYAB, CRYZL2P-SEC16B, CSF1, CSPG4, CSRNP1, CSRP1, CSRP2, CST3, CST5, CTBS, CTDSP1, CTDSP2, CTF1, CTHRC1, CTSA, CTSC, CTSH, CTSO, CTSV, CUBN, CUX1, CXCL12, CYB5R2, CYBRD1, CYP2S1, CYSLTR2, CYYR1, DAAM2, DAB1, DAB2, DACT1, DACT2, DAP, DAPP1, DCN, DDB2, DDOST, DDR1, DDR2, DECR1, DEF6, DENND2B, DENND2C, DGKA, DHRS2, DHRS3, DHRS4, DHRS9, DIAPH3, DIO3, DIPK2A, DKK1, DKK2, DKKL1, DLC1, DLGAP5, DLK1, DLX2, DMD, DMKN, DNAH8, DNAI3, DNAJC1, DNASE1L1, DNASE2, DOCK1, DPP4, DPY19L1, DRAM1, DRGX, DSC3, DSE, DSEL, DSG2, DSP, DTX3L, DUSP14, DUSP23, DYRK4, DZIP1L, E2F2, E2F7, ECM1, EDA2R, EDN3, EDNRA, EEF1AKMT3, EEF1AKMT4, EEF1D, EEPD1, EFCAB14, EFEMP1, EFEMP2, EFHD1, EFNA1, EFNA4, EFNB1, EFS, EGF, EGFL7, EGFLAM, EGLN3, ELF1, ELF4, ELK3, ELN, EMCN, EMILIN1, EMILIN2, EML3, EMP2, EMP3, ENAM, ENC1, ENO3, ENPP1, ENPP2, ENTPD1, ENTPD3, EPHA2, EPHA5, EPHB4, EPHX2, EPPK1, EPS8L2, EPSTI1, ERBB2, ERBB3, ERICH5, ESAM, ESPL1, ESYT3, ETS1, ETV1, EVA1B, EXPH5, EXT1, EYA2, EZR, F11R, F2R, F2RL1, FAM110D, FAM111A, FAM114A1, FAM117A, FAM181B, FAM20A, FAM43A, FAM50B, FAM89A, FANK1, FAS, FAT1, FAT4, FAXDC2, FBLN1, FBLN2, FBLN5, FBN1, FBN2, FBXL7, FBXO17, FBXO32, FCGRT, FCRLA, FDXR, FERMT1, FGFR2, FGFR3, FGFRL1, FGGY, FHIT, FHL3, FHOD1, FIBIN, FILIP1, FILIP1L, FKBP10, FKBP14, FKBP7, FKBP9, FLI1, FLNA, FLNB, FLNC, FLRT2, FLRT3, FLT4, FMNL3, FN1, FNDC1, FNDC3B, FOSB, FOSL2, FOXC1, FOXC2, FOXD1, FOXF1, FOXO1, FOXO6, FOXP1, FOXP2, FOXP4, FOXS1, FPGT, FRAS1, FREM2, FRMD7, FRRS1, FRZB, FST, FSTL1, FSTL3, FUCA2, FUOM, FURIN, FYCO1, FZD1, FZD10, FZD2, FZD4, FZD5, FZD6, FZD7, FZD8, GABRE, GABRQ, GAD1, GADD45A, GADD45B, GADD45G, GALM, GALNT10, GALNT2, GALNT4, GALNT7, GAMT, GAS1, GAS2, GAS2L1, GAS7, GASK1B, GATA3, GATA4, GATA6, GBA1, GBGT1, GBP1, GBP2, GBP3, GBP4, GCHFR, GCNT1, GDF15, GDF6, GDF7, GDNF, GEM, GFPT2, GFRA3, GGT1, GGT5, GHR, GINS4, GJA1, GLB1, GLI2, GLI3, GLIPR1, GLIPR2, GLIS3, GLMP, GLP1R, GMPR, GNAI2, GNG12, GNG5, GOLIM4, GPA33, GPC3, GPC4, GPC6, GPNMB, GPR157, GPR183, GPR20, GPR26, GPR37, GPR83, GPRC5C, GPSM3, GPX3, GPX7, GPX8, GRAMD2B, GRHL3, GRIN2B, GRM7, GRN, GSDMD, GSN, GSTA1, GSTM2, GSTM4, GSTP1, GTSE1, GUCA1A, GUCY1A1, GULP1, GXYLT1, GXYLT2, H1-2, H2AC6, H2AJ, H2AX, H2BC12, H2BC15, H2BC8, H4C12, H4C8, HAAO, HACD1, HAND2, HAPLN3, HAS2, HAUS4, HBEGF, HCRT, HDLBP, HEBP1, HEG1, HEPH, HES1, HES4, HEXA, HEXB, HEYL, HHAT, HHIP, HIF3A, HIGD1A, HJURP, HK2, HLA-A, HLA-B, HLA-C, HLA-DPA1, HLA-DRB1, HLA-E, HLX, HMCN1, HMG20B, HMGA2, HNMT, HOPX, HOXA10, HOXA11, HOXA13, HOXA3, HOXA4, HOXA5, HOXA7, HOXA9, HOXB3, HOXB4, HOXB6, HOXB7, HOXB9, HOXC10, HOXC4, HOXC6, HOXC8, HOXC9, HOXD10, HOXD3, HPS1, HPSE, HRC, HS3ST1, HSBP1L1, HSD17B11, HSD17B14, HSP90B1, HSPA2, HSPA5, HSPB1, HSPB6, HSPB7, HSPB8, HSPG2, HTR1B, HTRA1, HTRA3, HUNK, HYKK, ICAM3, ICOSLG, ID1, ID2, ID3, IER3, IER5, IFI16, IFI6, IFITM1, IFITM2, IFITM3, IGF1, IGF2, IGFBP2, IGFBP3, IGFBP7, IGSF10, IKBIP, IKBKE, IL11, IL13RA1, IL17RA, IL17RC, IL17RE, IL18R1, IL1RAP, IL27RA, IL33, IL6ST, IMMP2L, INAVA, INF2, INHBA, INKA1, INPP5D, INPPL1, INSYN2B, IQGAP1, IQGAP3, IRAG1, IRF1, IRF9, ISG15, ISLR, ITGA1, ITGA11, ITGA2, ITGA4, ITGA5, ITGAV, ITGB1, ITGB1BP2, ITGB3, ITGB5, ITIH3, ITIH5, ITM2A, ITM2C, ITPKB, ITPR1, ITPRID2, ITPRIP, ITPRIPL2, JAG1, JAK3, JDP2, JPH2, JUNB, KANK1, KANK2, KANK4, KCNA1, KCNA5, KCNE1, KCNE4, KCNG1, KCNJ8, KCNK1, KCNK12, KCNMB1, KCNN2, KCNS3, KCTD12, KDELR3, KDR, KHNYN, KIAA1210, KIAA1671, KIF13A, KIF17, KIF18A, KIF18B, KIF1C, KIF20A, KIF23, KIF26B, KIF2C, KIF4A, KIFC1, KIRREL1, KLF5, KLF9, KLHL21, KLHL30, KLHL31, KLHL6, KRT18, KRT4, KRT8, LAMA1, LAMA2, LAMB1, LAMB2, LAMC1, LAMC2, LAMP1, LAMP5, LAPTM4B, LATS2, LAYN, LCAT, LDB3, LDHA, LDLRAP1, LEF1, LEFTY2, LGALS3BP, LGI2, LGMN, LGR4, LHX1, LIMA1, LIMCH1, LIMS2, LIMS4, LITAF, LLGL2, LMCD1, LMOD1, LNX1, LOC102723475, LOXL1, LOXL4, LPAR4, LPAR6, LPCAT2, LPIN2, LPL, LPP, LRATD2, LRIG3, LRP10, LRP4, LRP5, LRPAP1, LRRC32, LRRK1, LRRN4, LSR, LTBP1, LTBP3, LTBP4, LUM, LYN, LYPD1, LYPD6, LYPD6B, MAFA, MAFK, MAGEH1, MAGT1, MAMDC2, MAML2, MAN1C1, MAN2B1, MANBA, MAP3K20, MAP7D3, MAPKAPK3, MARCHF3, MARVELD1, MASP1, MAST4, MATN1, MATN2, MATN3, MBNL2, MBNL3, MBOAT1, MCAM, MCM10, MCTP1, MDFI, MDFIC, MDM2, MEGF10, MEI1, MERTK, MEST, METRNL, METTL24, MFAP2, MFAP4, MFAP5, MFGE8, MGARP, MGMT, MGP, MGST2, MICA, MICB, MITF, MKI67, MME, MMP10, MMP11, MMP14, MMP19, MMP2, MMP23B, MOB3C, MORC4, MOSPD1, MOV10, MOV10L1, MOXD1, MPST, MR1, MRAP2, MRC2, MSN, MSRB3, MSX1, MSX2, MTMR11, MTTP, MUC19, MXRA5, MXRA8, MYBL2, MYCN, MYDGF, MYH10, MYH11, MYH7, MYH9, MYL12A, MYL4, MYL7, MYL9, MYLK, MYO10, MYO18B, MYO1C, MYO1D, MYO1E, MYO5B, MYO5C, MYOCD, MYOG, MYOM1, MYOZ1, MYOZ2, MYRF, NACC2, NBL1, NBPF10, NBPF14, NBPF19, NDC80, NDE1, NDNF, NDST3, NDUFAF8, NECAP2, NECTIN2, NEDD9, NEFH, NEK2, NEK5, NEK6, NEURL1B, NEXN, NFATC1, NFATC2, NFATC4, NFE2L3, NFKB2, NFKBIZ, NGF, NHERF1, NHLRC4, NIBAN1, NID1, NID2, NINJ1, NIPAL4, NKD1, NLRP1, NME4, NMNAT3, NNMT, NOD1, NOG, NOTCH1, NOTCH2, NOTCH2NLA, NOTCH2NLC, NOTCH2NLR, NOTCH3, NOX4, NPC2, NPFFR2, NPNT, NPPB, NPR3, NPTX2, NR2F1, NR2F2, NRARP, NRP2, NT5C1A, NTF4, NTN1, NUAK1, NUCB1, NUDT17, NUSAP1, NXN, NXPH2, OAF, OCA2, OLFML1, OLFML2A, OLFML3, OPN3, OR51E1, OR51E2, ORAI3, OSBPL10, OSGIN2, OSR1, OST4, OSTC, OTUD7B, OTX2, P2RY1, P3H1, P3H2, P3H3, P3H4, P4HA1, P4HA2, P4HB, PABPC1L2A, PABPC4L, PACSIN3, PADI1, PALLD, PALM2AKAP2, PALMD, PAMR1, PARD3B, PARM1, PARP9, PARVA, PAWR, PAX5, PAX6, PAX7, PBXIP1, PCDH18, PCDHA10, PCDHA11, PCDHA3, PCDHGA10, PCGF5, PCNA, PCOLCE2, PCP4, PCSK1, PCSK6, PCSK9, PDE3A, PDE4D, PDE7B, PDGFB, PDGFC, PDGFRA, PDGFRB, PDGFRL, PDIA3, PDIA4, PDIA5, PDIA6, PDK2, PDLIM1, PDLIM2, PDLIM3, PDLIM5, PDLIM7, PDPN, PDZRN3, PELO, PENK, PERP, PEX2, PFKP, PGF, PGGHG, PGM5, PGRMC2, PHACTR2, PHKA1, PHLDA3, PHLDB2, PHLDB3, PHYHD1, PID1, PIDD1, PIEZO1, PIK3AP1, PIK3IP1, PIMREG, PIP5K1B, PITX1, PITX2, PKIG, PKN3, PKP2, PLA2G7, PLA2R1, PLAG1, PLAGL1, PLAT, PLB1, PLBD1, PLCB2, PLCB3, PLCD3, PLD1, PLEKHA7, PLEKHG4B, PLIN2, PLIN3, PLK1, PLN, PLOD1, PLOD2, PLP1, PLPP4, PLS1, PLS3, PLTP, PLXDC1, PLXDC2, PLXNB2, PLXND1, PMEL, PMEPA1, PMP22, POGLUT2, POGLUT3, POLD4, POLH, POLR2L, PON2, POPDC1, POPDC3, POSTN, PPARGC1A, PPFIBP2, PPIB, PPIC, PPM1D, PPP1R12C, PPP1R13L, PPP1R14C, PPP1R17, PPP1R3B, PPP1R3C, PRAG1, PRCP, PRDX4, PRDX6, PREX1, PRICKLE1, PRICKLE3, PRKD1, PRKD2, PRKD3, PRKG1, PRMT2IP, PROCR, PROM1, PROSER2, PRPH, PRR16, PRRG4, PRSS12, PRSS23, PRSS35, PRX, PSORS1C1, PSTPIP2, PTBP1, PTCHD4, PTGER3, PTGER4, PTGFRN, PTGIS, PTK7, PTN, PTPN14, PTPRU, PTTG1, PWWP3B, PXDC1, PYGL, PYGM, PYROXD2, QPCT, RAB11FIP1, RAB11FIP5, RAB13, RAB29, RAB31, RAB32, RAB34, RAB43, RAD51, RAI14, RAMP1, RAMP2, RAPGEF3, RARG, RASGRF2, RASGRP3, RASL10B, RASL11A, RASL11B, RASSF4, RASSF9, RBM24, RBM43, RBMS2, RBPMS, RBPMS2, RCN1, RCSD1, RDH10, REEP4, RELN, RENBP, RERG, REST, REXO2, RFTN1, RFTN2, RGS1, RGS14, RGS5, RGS7BP, RGS9, RHBDF1, RHOBTB1, RHOC, RHOD, RHOG, RHOJ, RIC1, RILPL2, RIN3, RIPK2, RNASE1, RNASE4, RNASET2, RNF122, RNF128, RNF144B, RNF213, RNF43, ROBO3, ROR1, ROR2, RPP25, RPS19, RPS27L, RRAS, RRBP1, RREB1, RRM2, RSPO3, RSPO4, RTKN, RTL1, RUNX2, S100A11, S100A13, S1PR1, S1PR3, S1PR5, SALL3, SATB2, SBSPON, SCAMP2, SCARA3, SCARF2, SCRG1, SCUBE1, SDC1, SDC2, SDC4, SDF2L1, SDF4, SEC23A, SEC24D, SELENBP1, SELENOM, SELENOP, SELPLG, SEMA3B, SEMA3F, SEMA5B, SERF2, SERINC5, SERPINA5, SERPINB6, SERPINB7, SERPINE2, SERPINF1, SERPING1, SERPINH1, SERTAD1, SERTAD3, SERTM1, SESN2, SFRP1, SGCD, SGCG, SGK1, SGMS2, SH2D4A, SH3BGR, SH3D19, SH3RF2, SH3TC1, SHC1, SHCBP1, SHISA4, SHROOM3, SHROOM4, SIAE, SIK1, SIPA1L1, SIX5, SKA1, SLC12A4, SLC12A7, SLC15A2, SLC1A3, SLC22A3, SLC24A1, SLC25A21, SLC25A30, SLC25A45, SLC26A7, SLC2A1, SLC2A10, SLC2A12, SLC30A2, SLC35D1, SLC38A10, SLC38A4, SLC39A8, SLC40A1, SLC44A3, SLC4A2, SLC4A4, SLC67A1, SLC7A2, SLC7A4, SLC7A7, SLC8B1, SLC9A9, SLCO2A1, SLFN12, SLIT3, SLITRK3, SMAD3, SMAD6, SMAD9, SMCO3, SMIM10, SMIM3, SMIM45, SMO, SMOC2, SMTNL2, SNAP23, SNCAIP, SNX33, SNX7, SOCS1, SOCS3, SOD3, SORBS3, SOX9, SPACA6, SPARC, SPART, SPATA18, SPATS2L, SPC24, SPDL1, SPMIP5, SPON1, SPP1, SPR, SPRY1, SPSB1, SPSB2, SPTLC3, SRPX, SSC4D, SSC5D, SSPN, SST, SSTR2, ST6GAL2, ST6GALNAC3, ST6GALNAC5, STAC, STARD5, STAT6, STBD1, STING1, STK17B, STK26, STK3, STK38L, STOM, STON1, STON1-GTF2A1L, STX11, STXBP6, SUCLG2, SUCNR1, SUGCT, SULF1, SULT1A1, SULT1B1, SULT1C2, SULT1C4, SULT1E1, SUMF1, SUSD2, SUSD5, SVEP1, SWI5, SYDE1, SYK, SYNC, SYNDIG1, SYNGR2, SYNPO, SYNPO2, SYNPO2L, SYPL1, SYTL1, SYTL5, TAC1, TAC3, TAF9B, TAGLN, TAGLN2, TANC1, TAP1, TAX1BP3, TBC1D8B, TBX18, TBX2, TBX3, TBX4, TCAF2, TCEA3, TCF21, TCF24, TCF3, TCF4, TCF7L1, TCF7L2, TCIM, TEAD1, TEAD2, TEAD3, TEK, TENT5B, TENT5C, TESC, TFEB, TFEC, TFPI2, TG, TGFB1, TGFB1I1, TGFB2, TGFB3, TGFBI, TGIF1, TGIF2, TGIF2-RAB5IF, TGM2, THSD4, TIGAR, TIMP1, TIMP3, TINAGL1, TIPE3, TJP2, TK1, TLCD2, TLE2, TLL2, TLN1, TLR4, TMBIM1, TMC6, TMCC3, TMED1, TMED3, TMEM100, TMEM102, TMEM106A, TMEM109, TMEM117, TMEM119, TMEM123, TMEM132D, TMEM141, TMEM144, TMEM151A, TMEM178A, TMEM200B, TMEM204, TMEM217, TMEM243, TMEM26, TMEM263, TMEM35B, TMEM45A, TMEM47, TMEM63A, TMEM64, TMEM72, TMEM87B, TMEM88, TMEM98, TMTC2, TNC, TNFAIP3, TNFAIP8, TNFRSF10B, TNFRSF10C, TNFRSF12A, TNFRSF19, TNFSF4, TNMD, TNNC1, TNNI1, TNNT2, TNS1, TNS2, TNS3, TOM1L1, TOP2A, TOR4A, TOX, TP53I13, TP53I3, TP53INP1, TPBG, TPCN1, TPD52L1, TPM1, TPM2, TPP1, TPT1, TRABD2B, TRADD, TRAF3IP2, TRAM1, TRANK1, TRIL, TRIM22, TRIM38, TRIM4, TRIM5, TRIM56, TRIM6, TRIP10, TRIP6, TROAP, TRPA1, TRPC4, TSKU, TSPAN11, TSPAN12, TSPAN15, TSPAN18, TSPAN2, TSPAN6, TST, TTC23, TTN, TUBB6, TUSC1, TWIST1, TXNDC5, TYMS, TYRP1, UACA, UBA7, UBE2C, UBTD1, UGT3A2, UNC45B, UNC5B, UNC5C, UNC93B1, UNCX, USP18, USP2, USP28, USP51, USP53, UST, UTRN, VAMP8, VASN, VCAN, VCL, VEGFB, VIM, VLDLR, VSIG10, VSIG4, VSNL1, VSTM2L, VTN, WDPCP, WFDC1, WFS1, WHRN, WIPI1, WLS, WNK4, WNT2B, WTIP, WWTR1, XKR5, XKR8, XRCC4, XYLT2, YAP1, YBX3, YPEL2, ZAP70, ZBTB18, ZBTB42, ZBTB7B, ZC3H12A, ZCCHC24, ZDHHC12, ZFHX3, ZFHX4, ZFP36, ZFP36L1, ZFP36L2, ZFPM2, ZHX2, ZMAT3, ZNF185, ZNF385A, ZNF385D, ZNF469, ZNF561, ZNF582, ZNF585A, ZNF677, ZNF717, ZNF816, ZNF875, ZNF888, ZSCAN1, ZSCAN31
